Paper: PMC7813857
Source: Rummagene, which extracts columns of genes from supplementary tables. Genes are given as human symbols even where the study used another organism, and not in the table's order.

Column: 41467_2020_20717_MOESM4_ESM.xlsx-Fig_1a-Gene_signatures_used_to_indentify_CALCRL
Genes (97): AKR1C3, ANGPT2, ARHGEF17, ATP7B, CALCRL, CAV1, CAV2, CD9, CDCA7L, CEP70, CFH, CLDN12, CMBL, COL6A1, CPXM1, CRIP2, CYTL1, DBN1, DNM1, DNMT3B, DOCK1, DPY19L2, EHD2, ERG, ERVFRD-1, F2R, FADS2, FAM171B, GAS2, GATA2, GLP1R, GPR146, GRB10, GRIK5, HDGFL3, IGFBP2, IGSF10, IKZF2, IL1R1, IRX3, IRX5, ITGA2, ITGA9, KCNK17, KRT18, LAMB2, LAPTM4B, MACC1, MAP1A, MAPK12, MBOAT2, MLLT11, MMP2, MSI2, MYCN, MYO1B, MYO5C, NDST3, NEGR1, NPDC1, NYNRIN, OR2L2, PCDHB14, PIEZO2, PIK3C2B, PKD2, PRELID2, PTPN14, RAB38, RBFOX2, RHOBTB3, SCN9A, SELENOP, SERPINE1, SHANK3, SOCS2, SOX4, SPATS2, SPNS2, SPP1, SPTLC3, STON2, STXBP1, SV2A, TARP, TESPA1, TFDP2, TFPI, TM4SF1, TOM1L1, TOX, TSPAN2, VANGL1, WASF1, WT1, ZNF521, ZNF711

Column: 41467_2020_20717_MOESM4_ESM.xlsx-Fig_1a-Unnamed_1
Genes (96): ABI2, ADAMTS14, ADCY6, ADGRA3, ADGRG1, ADGRG5, APBB2, ARMH1, ASAP2, ATP9A, BCAT1, BCL11A, BCL7A, BEX3, CABLES1, CACNB3, CARMIL1, CASP3, CCDC169, CD59, CDK6, CFHR1, COL24A1, DCUN1D3, DDIT4, DENND11, DOK4, EDA2R, EGLN3, F2RL1, FAIM, FBXL2, FNBP1L, FSCN1, FZD6, GIPC3, HSPG2, ICA1, ID1, IL33R, ISYNA1, ITGA6, KRT8, LRP5, MDFI, ME1, MED12L, MEX3B, MFGE8, NEDD4, NET1, NFIX, NTRK1, NUB1, OCIAD2, OR2AK2, PGM2L1, PLEKHA5, PLXNB1, PPFIBP1, PPT2, PRDM16, PTGR1, RALA, RBPMS, RHOH, SCARA3, SCHIP1, SERPINH1, SLA2, SLC10A5, SLC17A9, SNCA, SPRY2, STXBP5, SVIP, SYNJ2, TCEAL9, TEC, TIE1, TMEM163, TMEM178A, TPD52, TRAF5, TRIP10, USP53, YES1, ZC3HAV1L, ZDHHC15, ZDHHC9, ZEB1, ZNF138, ZNF382, ZNF610, ZNF660, ZNF792

Column: 41467_2020_20717_MOESM4_ESM.xlsx-Fig_1a-Unnamed_2
Genes (97): ABCA2, ADA, AGPAT5, ALDH18A1, ALDH5A1, ANKRD28, ARHGAP23, ATP1B1, AUTS2, B3GALNT1, BMP1, CA8, CACNA2D4, CAPN11, CARMIL2, CD99, CERS4, CLSTN3, COL4A5, CSNK1E, CTTNBP2NL, CYP2S1, DPF1, DUSP14, EMID1, FADS3, FAH, FAM117A, FOXC1, GALNT14, GPSM2, GPX3, GSDMB, GSTM2, GUCY1B1, H1-0, IFT81, IL17RE, ITGB8, JAG1, KCNH8, KDM5B, KIAA1549, KIF9, LRBA, LRRC49, MAPKBP1, MMP15, MYLK4, NECTIN2, PCDHB13, PDE6G, PDLIM1, PPP1R16B, PTK7, RAB13, RBMS2, RCL1, RHPN1, SETMAR, SLC16A9, SLC2A5, SLC52A3, SLC7A5, SMIM24, SNAI1, SPARC, SPRY1, STAP1, STARD9, STK33, SUPT3H, TBC1D16, TGIF2, THBS3, TMEM220, TMEM67, TMSB15B, TNFRSF4, TNS1, TP53BP1, TREML2, TSC22D1, TTC7B, UNC13B, ZNF177, ZNF254, ZNF273, ZNF334, ZNF345, ZNF514, ZNF543, ZNF69, ZNF709, ZNF749, ZNF84, ZNRF1

Column: 41467_2020_20717_MOESM4_ESM.xlsx-Fig_1a-Unnamed_3
Genes (98): ACAD11, ADPRM, AHDC1, ANKRD36B, ATAT1, ATP2C1, ATP8B2, BICD1, BTBD3, C1QTNF3, CASTOR2, CBX2, CCNB1IP1, CD82, CENPV, CLIC4, COX11, CPAP, DEXI, DOCK7, DYNC2I1, EBPL, ENO2, ENPP4, EPDR1, ERV3-1, FAN1, GFI1, GGT5, GNA15, GNB3, GOLGA6A, GOLGA6L10, GOLGA6L9, GPSM1, GPX7, GRAMD1C, GYG2, H2AC15, H2AC17, IFITM1, KANK2, KCTD3, LPIN1, LZTS2, MACO1, MARVELD1, MROH6, NHSL3, PAFAH1B3, PDCL, PGBD1, PHC1, PHKA1, PLA2G6, PLAGL1, PLPP1, PLXNA3, POLR1F, PPM1K, PRH1, PRTFDC1, PSPH, PTMS, PTPN7, PYROXD2, RALGDS, RPAP2, RTKN, SERF1A, SH2D2A, SH3RF3, SLC24A1, SLC43A1, SLC48A1, SSBP2, TANC1, TARS3, TNFRSF18, TPM2, TRAF4, TRIM2, TRIM47, TRIM52, TXNRD3, USP54, VN1R1, ZBTB26, ZC4H2, ZNF10, ZNF221, ZNF283, ZNF445, ZNF512, ZNF577, ZNF608, ZNF8, ZSCAN2

Column: 41467_2020_20717_MOESM4_ESM.xlsx-Fig_1a-Unnamed_4
Genes (93): AEBP1, AKR1C1, AMOTL1, ANKRD13B, B3GNT5, CARF, CCDC102A, CCDC125, CCDC14, CCDC180, CEL, CHRFAM7A, CUBN, CXXC5, CYTH2, DPEP1, DYNLT2B, ENG, ETS2, ETV5, FAM171A2, FASN, FGGY, GCLM, GDF11, GLMN, H4C5, HERC2, HOXB3, IL3RA, JHY, KAT2A, LEPR, LRRC61, LUC7L3, MMP19, MTSS2, MXRA7, NFATC2, NIPA1, NKX2-3, NLRC3, NPM2, NRSN2, OBSL1, OR52H1, PCGF3, PLPP5, PRICKLE4, PRSS21, PSD3, RASSF8, RCN1, RTL6, SCARB1, SEC31B, SELENOI, SEPTIN6, SINHCAF, SLC25A36, SMPDL3B, SNX33, STOML3, TBXA2R, TFB2M, TM7SF2, TMEM120B, TMEM92, TOP6BL, TP53INP1, TSPAN3, TSPYL4, WDR31, ZBED3, ZCCHC18, ZMYM3, ZNF141, ZNF219, ZNF251, ZNF256, ZNF35, ZNF431, ZNF518B, ZNF529, ZNF620, ZNF625, ZNF669, ZNF768, ZNF785, ZNF850, ZSCAN16, ZSCAN18, ZSCAN30

Column: 41467_2020_20717_MOESM4_ESM.xlsx-Fig_1a-Unnamed_5
Genes (45): AACS, ACTR5, ADAT2, AIG1, AK3, AP1S1, ASNS, C20orf203, CAMLG, CD47, DIXDC1, DMAC2L, DOC2A, DOCK6, FAHD2B, FAM174B, FHIP2A, GADD45A, GPHRA, HPS4, HSF5, IFT140, IP6K2, KLHL3, LPCAT4, LUZP1, MTHFD1L, MYO18A, P3H3, PALM, PNMA1, PPIP5K1, PRR4, RUNX1, SLC38A1, SOCS5, STARD10, SYNJ2BP, TTC28, UBE2E1, VAT1, ZNF174, ZNF195, ZNF844, ZNF875

Column: 41467_2020_20717_MOESM4_ESM.xlsx-Fig_1a-Unnamed_6
Genes (97): AKR1C3, ARHGEF17, ATP7B, CALCRL, CAV1, CAV2, CD9, CDCA7L, CEP70, CFH, CLDN12, CMBL, COL6A1, CPXM1, CRIP2, CYTL1, DBN1, DNM1, DNMT3B, DPY19L2, EHD2, ERG, ERVFRD-1, F2R, FADS2, FAM171B, GAS2, GATA2, GLP1R, GPR146, GRB10, GRIK5, HDGFL3, HSPG2, IGFBP2, IGSF10, IKZF2, IL1R1, IRX3, IRX5, ITGA2, ITGA9, KCNK17, KRT18, LAMB2, LAPTM4B, MACC1, MAP1A, MAPK12, MBOAT2, MLLT11, MMP2, MSI2, MYCN, MYO1B, MYO5C, NDST3, NEGR1, NPDC1, NYNRIN, OR2L2, PCDHB14, PIEZO2, PIK3C2B, PKD2, PRELID2, PTPN14, RAB38, RBFOX2, RHOBTB3, SCN9A, SELENOP, SERPINE1, SHANK3, SOCS2, SOX4, SPATS2, SPNS2, SPP1, SPTLC3, STON2, STXBP1, SV2A, TARP, TESPA1, TFDP2, TFPI, TM4SF1, TOM1L1, TOX, TSPAN2, VANGL1, WASF1, WT1, ZEB1, ZNF521, ZNF711

Column: 41467_2020_20717_MOESM4_ESM.xlsx-Fig_1a-Unnamed_7
Genes (16): ADGRG1, APBB2, BCL11A, BEX3, CACNB3, EDA2R, IL33R, ISYNA1, LRP5, MED12L, OCIAD2, RBPMS, SCHIP1, SERPINH1, USP53, ZNF660

Column: 41467_2020_20717_MOESM4_ESM.xlsx-Fig_1a-Unnamed_8
Genes (94): ACAA2, ACBD4, ALS2CL, AMACR, ANGEL1, ANGPT1, AP1S1, AP3S2, APPBP2, ARMC7, ARMCX5, ASS1, ATP1B1, BAHD1, C1RL, CALCRL, CCDC121, CD200, CDC42BPB, CDK12, CEP41, CSTF2T, CYB561, DEAF1, DEDD, DOCK1, DPY19L4, DUS4L, EEF1AKMT3, EXD2, FMO4, GLI2, HMG20B, HS2ST1, IMPACT, INPP5B, KDELR1, KLHL20, LCT, MAP7, MAPRE2, MDFI, MEF2C, MGRN1, MLH3, MMRN1, MPI, MRPS14, MTMR9, NDFIP1, NIPAL2, NR1H3, NSMAF, NUDT13, PAQR6, PEX12, PNPLA4, PPP2R2A, PRDX3, PRKAG2, PRKX, PTCD2, PTGFR, PURA, RAD50, RAD51D, RALB, RER1, RNF41, RUNX1, SCARB2, SIRT5, SLC7A6, SLC9A7, SMYD3, SOCS5, SRSF1, STARD13, STK3, SYNJ2BP, TBC1D2B, TBKBP1, TDRD3, TFPT, THAP9, TLR3, TMF1, TNPO2, VPS26C, VPS41, WBP4, ZBTB39, ZNF226, ZSCAN9

Column: 41467_2020_20717_MOESM4_ESM.xlsx-Fig_1a-Unnamed_9
Genes (35): ABCG1, ADCY6, ANGPT2, ARL3, ARPP19, BTBD8, DLG4, DNAJC4, ETS2, GOSR1, HMG20A, IKBKB, ITGA6, ITGB1BP1, LRRC61, MON2, NOTCH3, NPEPPS, NR6A1, PAFAH1B1, PHTF1, PITPNB, PMF1, PPP2CB, PPP2R5D, RTN2, SLC25A32, SS18, SUPT7L, TAF15, TCEAL1, TRAF3IP2, TRPV1, UBE2Z, WAPL

Column: 41467_2020_20717_MOESM4_ESM.xlsx-Fig_4a-Transcriptomics_analysis_after_CALCRL_depletion_in_MOLM-14
Genes (731): AASDHPPT, AATF, ABCB10, ABCC4, ACAT2, ADAM22, ADAP2, AFF3, AFG2A, AGO2, AKR1B1, ALAS1, ALDOC, ALG14, ALG1L2, ANKMY2, ANKRD36B, ANXA1, ANXA4, AP1AR, AP1S1, AP1S3, APEX2, APOL6, ARIH2, ARRB1, ASAH1, ASF1B, ASH2L, ASNS, ASNSD1, ASPH, ASPM, ATAD5, ATF1, ATOSA, ATP6V0A1, ATP6V1H, ATP8B2, ATRN, AUNIP, AURKB, B4GALT1, BARD1, BBS2, BCAS2, BCL2, BCL7A, BDH2, BEND6, BIN2, BIRC5, BLM, BORA, BPGM, BRIP1, BTG2, BUB1, BUB3, BUD13, BUD31, C21orf58, C2CD5, C3, C9orf78, CARHSP1, CASD1, CASP2, CASP8AP2, CAT, CBFB, CBR3, CBX1, CCDC138, CCDC150, CCDC167, CCDC34, CCDC43, CCDC50, CCDC6, CCNE1, CCP110, CD33, CD63, CD84, CD93, CDC14A, CDC25B, CDC25C, CDC26, CDC42SE2, CDC45, CDC6, CDC7, CDCA2, CDCA8, CDK2, CDKN1A, CDKN2C, CDKN3, CEBPD, CENPA, CENPE, CENPH, CENPI, CENPK, CENPM, CENPO, CENPP, CENPQ, CEP152, CEP55, CEP76, CEP78, CEP97, CFAP70, CHAF1A, CHAF1B, CHCHD1, CHCT1, CHEK1, CHML, CHRNA5, CIB3, CIDEB, CIP2A, CLCN3, CLEC12A, CLEC12B, CLPP, CLSPN, CMTM3, CNTLN, COA1, COA3, COMMD4, COPS6, CPD, CST7, CSTF2T, CTNNAL1, CTSA, CTSL, CTSO, CYB5B, CYB5R4, CYBB, CYLD, CYP2B6, DCLRE1B, DCPH1, DCPS, DDIAS, DDN, DDX39A, DDX47, DDX55, DDX60L, DEK, DEPDC1B, DFFA, DHRS11, DHRS13, DLGAP5, DMXL2, DNA2, DNAAF9, DNMT1, DNMT3B, DOCK4, DONSON, DPYD, DPYSL2, DSCC1, DSN1, DTYMK, DUSP19, DUSP6, DUT, EBP, EDEM2, EEF1AKMT1, EFHB, EFNA5, EHBP1, EIF2S1, ELANE, ELOVL6, ELP1, ELP4, EMILIN2, ENTREP3, ERAP2, ERCC6L, ERO1A, ERV3-1, ESPL1, ETAA1, ETS2, ETV4, EVI2A, EVI2B, EXOSC5, F11R, FADS1, FAIM, FAM114A2, FAM135B, FAM216A, FANCB, FANCD2, FANCE, FANCG, FANCI, FARSA, FAS, FBXL5, FBXO4, FBXO5, FEN1, FEV, FIGNL1, FKBP3, FLNA, FMO4, FN3KRP, FNDC3B, FOS, FOXA1, FOXJ3, FOXM1, FRY, FTH1, FUBP1, FUT7, FZD3, G3BP1, GABPA, GADD45B, GAS7, GATAD1, GBP2, GDF11, GEMIN2, GEMIN4, GEMIN6, GID8, GINS1, GINS2, GINS3, GINS4, GIPC3, GJA8, GLA, GLE1, GLIPR1, GNA15, GNB4, GNS, GOLGA8H, GOLGA8J, GOLGA8R, GON7, GOT2, GPAM, GPCPD1, GPR137B, GPR141, GPR65, GPSM2, GPT2, GRINA, GRN, GTSE1, H1-2, H1-3, H1-4, H2AC11, H2AC12, H2AC13, H2AC14, H2AC17, H2AC21, H2AC4, H2AC6, H2AC8, H2BC13, H3C1, H3C11, H3C12, H3C13, H3C6, H4C13, H4C3, H4C4, HACL1, HADHB, HARS1, HAUS1, HAUS6, HAUS7, HDAC2, HELLS, HGSNAT, HIPK2, HIRIP3, HJURP, HMBS, HMCES, HMGB2, HMGB3, HMGN4, HMGN5, HMX2, HNRNPUL1, HPF1, HSD11B1, HSPA9, ICA1, IDH1, IFITM2, IGF2R, IL13RA1, IL2RG, IMPA1, IMPA2, INCENP, INIP, INSIG1, INTS14, INTS8, INTS9, IPO9, ISOC1, ITGA5, ITGA6, ITGB2, ITPR3, ITPRIPL1, JADE1, JADE2, JUN, KIF14, KIF15, KIF20A, KIF22, KIF24, KIF2C, KIF4A, KNOP1, KNSTRN, KNTC1, KYAT1, LAIR1, LAMC1, LAPTM5, LBR, LGALS3, LIG1, LILRB4, LIN54, LMNB1, LOC101929614, LONP1, LPCAT1, LPGAT1, LPXN, LRMDA, LRRC1, LRRC34, LRRC58, LRRCC1, LY86, LYRM7, LYZ, MACIR, MAD2L2, MAIP1, MAN2B1, MANEA, MAP3K8, MARCKSL1, MBOAT1, MBTPS2, MCM10, MCM3, MCM4, MCM5, MCM6, MCM8, MCUB, MEF2C, MEIS1, MEIS2, MEX3C, MIPEP, MLH1, MMD, MND1, MPI, MPO, MRGBP, MROH1, MRPL39, MRPL52, MS4A14, MS4A4A, MS4A6A, MSH2, MT1F, MTA2, MTFR2, MTX3, MYG1, MYH9, MYO1G, MYOF, NAA16, NABP2, NANP, NASP, NCAPG, NCAPG2, NCAPH, NCR3LG1, NDC80, NDUFB6, NEDD1, NEK2, NEMP1, NEMP2, NET1, NEXN, NHSL2, NKD2, NOAZFP, NPC1, NR2C2AP, NRM, NSD2, NT5DC3, NTMT1, NUDT1, NUP107, NUP153, NUP188, NUP205, NUP37, NUP43, NUP54, NUSAP1, NXT2, OBI1, OIP5, OR2A25, ORC1, ORC2, ORC6, OXCT1, PABPC1L2A, PACRGL, PAG1, PARP16, PARP2, PARPBP, PASK, PBK, PCLAF, PCNX1, PDCD2L, PDLIM1, PDP2, PHF5A, PI4K2A, PIH1D1, PIWIL4, PKMYT1, PKN3, PLD3, PLEK, PLEKHH2, PLK4, PLS1, PLXDC2, PMS1, PNO1, POC1A, POFUT4, POLA1, POLA2, POLE2, POLQ, POMK, POP1, PPIC, PPID, PPP1R15A, PPP2R5E, PRC1, PRIM1, PRIM2, PRKCQ, PROCR, PRPF19, PRPSAP2, PSAP, PSIP1, PSMC3IP, PSMD1, PSMD2, PSMD5, PTPRC, PTPRE, PXMP2, PYGO2, RAB13, RAB37, RAB39A, RAD1, RAD18, RAD51, RAD51AP1, RAD54L, RADX, RANGRF, RASA3, RBBP8, RBL1, RBM10, RBM18, RBM23, RBM47, RBP2, RFC2, RFC4, RFC5, RFLNB, RFWD3, RGS16, RMI1, RNASEH2A, RNF26, RNPS1, RPA1, RRAGD, RRM1, RRN3, RRP36, RUBCNL, RUVBL1, SAAL1, SACK1D, SAP130, SARNP, SASS6, SCAF11, SCML2, SDC3, SEC61A1, SEC61A2, SENP6, SERTAD2, SESN1, SFT2D2, SFXN1, SGK1, SGO1, SGO2, SHMT1, SHOX2, SHQ1, SIGLEC9, SIRT1, SKA2, SLBP, SLC15A4, SLC16A1, SLC17A5, SLC20A1, SLC22A4, SLC25A17, SLC25A30, SLC29A2, SLC38A12, SLC38A5, SLC39A6, SLC47A1, SLC48A1, SLC61A1, SLC9A6, SLC9D1, SLF1, SLPI, SMAGP, SMC1A, SMC2, SMS, SORL1, SP100, SP4, SPAG5, SPC24, SPC25, SPDL1, SPIN4, SPMIP10, SPNS3, SPO11, SQSTM1, SRGAP2, SRP54, SRP9, SRSF1, SSRP1, SSX2IP, ST18, STAR, STIL, STMN1, STOX2, SUCNR1, SUMO2, SUV39H1, TACC3, TAF1A, TAF6, TAF9B, TARP, TAS2R14, TAS2R41, TASP1, TBC1D31, TBC1D8, TBCD, TCTA, TDG, TEAD4, TERF1, TFAM, TFDP1, TGFBR1, TGFBR2, TGOLN2, THOC1, THOC6, TICRR, TIMELESS, TIPIN, TK1, TLR8, TMCO1, TMEM101, TMEM126B, TMEM14A, TMEM156, TMEM170B, TMEM237, TMEM255A, TMPO, TMSB4X, TNF, TNFRSF19, TNFSF13B, TNS1, TOE1, TOMM40L, TOP2A, TOP3A, TOPBP1, TP73, TPGS2, TPP1, TPX2, TRAIP, TRIM55, TRIM64, TRIM9, TTC33, TTF1, TTF2, TUBD1, TUBE1, TULP3, TXLNG, TXNDC16, TXNIP, U2AF2, UBA5, UBASH3B, UBE2C, UBE2S, UBE2W, UBR7, UHRF1, UHRF2, URB2, USP13, USP37, USP46, VAT1L, VENTX, VIM, VPS13C, VPS25, WBP4, WDCP, WDHD1, WDR12, WDR5, WDR54, WDR62, WDR76, WEE1, WIPI1, YPEL5, YWHAZ, ZBTB4, ZDHHC13, ZFP1, ZGRF1, ZMAT1, ZMAT2, ZNF37A, ZNF507, ZNF578, ZNF639, ZW10, ZWILCH, ZWINT, ZXDB, ZYG11A
